Gene lists read by software from the paper's tables and supplementary files (Rummagene). Names were converted to human gene symbols, whatever the organism studied; row order is not kept.

Genes (1968): AASDH, ABCA10, ABCA2, ABCA5, ABCA9, ABCB10, ABCB8, ABCD4, ABCE1, ABHD17B, ABHD3, ABTB3, ACAA1, ACACA, ACADL, ACADM, ACAP3, ACAT2, ACBD6, ACER3, ACO1, ACOT11, ACSL4, ACTR2, ACVR1B, ACVR1C, ACYP2, ADAM22, ADAM32, ADAM33, ADAMTS16, ADAMTS17, ADAMTS19, ADAMTS20, ADAMTS6, ADAMTS9, ADARB1, ADARB2, ADCY1, ADCY2, ADGRB3, ADGRL1, ADGRL2, ADGRL3, ADK, ADRA1A, AEBP2, AFAP1, AFF2, AFF3, AFTPH, AGBL3, AGBL4, AGFG1, AGO2, AGTPBP1, AHCYL2, AHI1, AKAP1, AKAP11, AKAP6, AKAP7, AKAP9, AKR1E2, ALCAM, ALDH1A2, ALDH5A1, ALK, ALS2, AMER2, AMH, ANAPC1, ANAPC10, ANAPC7, ANK1, ANK2, ANK3, ANKAR, ANKMY1, ANKRD11, ANKRD12, ANKRD13A, ANKRD17, ANKRD18A, ANKRD18B, ANKRD26, ANKRD28, ANKRD29, ANKRD30B, ANKRD30BL, ANKRD34B, ANKRD36, ANKRD36B, ANKRD36C, ANKRD50, ANKRD6, ANKS3, ANKUB1, ANOS1, ANXA4, AP1G2, AP2B1, APC, APLP2, APOE, APOO, APPL2, AQR, ARAP2, ARFGAP3, ARFGEF2, ARFIP1, ARGLU1, ARHGAP20, ARHGAP24, ARHGAP29, ARHGAP42, ARHGEF11, ARK2C, ARL17A, ARL2BP, ARL6, ARMCX3, ARMCX4, ARPP21, ARSB, ARSG, ASCC2, ASNS, ASPH, ATF6B, ATF7IP2, ATG12, ATG14, ATG2B, ATP10D, ATP11B, ATP1B1, ATP1B3, ATP2A2, ATP2B2, ATP2B3, ATP2C1, ATP5F1A, ATP5IF1, ATP5MJ, ATP5PB, ATP5PF, ATP6AP2, ATP6V1B2, ATP6V1D, ATP6V1F, ATP6V1H, ATP8B1, ATP9B, ATR, ATRNL1, ATXN2L, AVIL, B2M, B3GLCT, B3GNT5, BABAM2, BACH1, BACH2, BAIAP2L2, BAIAP3, BBOF1, BCAS3, BCAT1, BCCIP, BCKDHB, BCL11A, BCL11B, BCL2, BCL2L14, BCL6, BCL9, BCLAF1, BCLAF3, BDH1, BDP1, BEND6, BEST3, BEX1, BEX2, BEX3, BEX4, BICC1, BIRC6, BLTP1, BLTP3B, BMPR1B, BMS1, BOD1L1, BRD10, BRINP2, BRINP3, BRWD1, BTBD8, BZW2, C11orf58, C1QTNF7, C1orf159, C1orf21, C2CD3, C2CD5, C8orf34, C9orf153, C9orf72, CAAP1, CABCOCO1, CABLES1, CACNA1B, CACNA2D3, CACNB1, CACNG2, CACNG3, CACNG4, CADM1, CADM2, CADPS, CALB1, CALCOCO1, CALM1, CALR, CAMK2A, CAND1, CAPN7, CAPRIN2, CASK, CASTOR2, CBL, CBR4, CC2D2A, CCDC14, CCDC171, CCDC186, CCDC191, CCDC192, CCDC6, CCDC66, CCDC7, CCDC82, CCDC88A, CCDC91, CCDC92, CCND3, CCPG1, CCSER1, CCSER2, CCT2, CCT3, CCT5, CD163L1, CD200, CDC14B, CDC42BPA, CDH10, CDH11, CDH12, CDH13, CDH18, CDH20, CDH22, CDH4, CDH7, CDH8, CDH9, CDK14, CDKL2, CDON, CEBPZ, CELF2, CELF5, CENPP, CEP162, CEP57, CEP68, CEP83, CEP95, CEP97, CES4A, CFAP161, CFAP20DC, CFAP221, CFAP61, CFAP70, CHCHD2, CHD1, CHD6, CHD8, CHD9, CHGA, CHGB, CHKA, CHL1, CHN1, CHODL, CHPT1, CHRM2, CHRM3, CHSY3, CHTOP, CLCN3, CLEC2L, CLHC1, CLIC2, CLINT1, CLIP2, CLMN, CLMP, CLOCK, CLTC, CLVS2, CMC2, CMIP, CMTM8, CNKSR2, CNKSR3, CNNM1, CNOT1, CNOT10, CNOT4, CNR1, CNTLN, CNTN1, CNTN3, CNTN5, CNTNAP2, CNTNAP3, CNTNAP3B, CNTNAP5, CNTRL, COA1, COBLL1, COG5, COG6, COL12A1, COL19A1, COL4A2, COL5A2, COLQ, COP1, COPA, COPB2, COPG2, COPS2, COQ8A, CORO6, COX4I1, COX5B, COX7C, COXFA4, CPE, CPLANE1, CPNE8, CPNE9, CPQ, CPVL, CRB1, CREB5, CREBZF, CREG2, CRELD2, CRLF3, CROT, CSAD, CSGALNACT1, CSMD1, CSMD3, CSNK1A1, CST3, CTDP1, CTNND2, CTSL, CTTNBP2, CTXND1, CUX2, CWC27, CXXC4, CYB5D2, CYB5R1, CYCS, CYFIP1, CYFIP2, CYGB, CYP2U1, CYP4V2, CYREN, CYRIA, CYYR1, DAAM1, DAB1, DACH1, DACH2, DARS1, DBT, DCAF10, DCAF5, DCC, DCLK1, DCUN1D4, DCX, DDAH1, DDIT3, DDX1, DDX18, DDX24, DDX5, DDX50, DECR1, DELE1, DENND1A, DENND1B, DGKB, DGKG, DGKH, DGKI, DHDDS, DHFR, DHRSX, DHX29, DHX35, DHX36, DIAPH2, DKK2, DKK3, DLC1, DLEU7, DLG1, DLG2, DLG4, DLGAP1, DLGAP2, DMD, DMGDH, DMXL1, DNAH9, DNAJB1, DNAJB14, DNAJB2, DNAJC1, DNAJC10, DNAJC13, DNAJC2, DNAJC24, DNER, DNM1L, DOC2B, DOCK11, DOCK3, DOCK4, DOK6, DPH6, DPY19L2, DPYD, DPYS, DRC4, DSCAM, DST, DSTN, DTNA, DTWD2, DYM, DYNC1I1, DYNC1I2, DYNC1LI2, DYNC2H1, DYNC2I1, DYNC2LI1, DYRK1A, DZIP3, E2F3, ECH1, ECHDC2, ECI2, EDA, EDEM3, EEIG2, EFCAB6, EFNA5, EGFR, EHBP1, EID1, EIF1, EIF2AK4, EIF3F, EIF4A2, EIF4B, EIF4G3, EIF5, ELAPOR2, ELAVL2, ELAVL4, ELF2, ELMO1, ELOVL6, ELP4, EMID1, EML1, EML2, EML5, EML6, ENAH, ENOPH1, ENOSF1, ENPP5, ENTPD3, ENTREP2, ENY2, EPB41, EPB41L3, EPB41L4B, EPB41L5, EPHA3, EPHA4, EPHA5, EPHA6, EPHX2, EPS8, ERBB4, ERC2, ERCC1, ERCC3, ERCC6L2, ERCC8, ERICH1, ERO1B, ERRFI1, ESCO1, ESF1, ESRRG, ESYT2, ETFA, ETFDH, ETV6, EXOC1, EXOC2, EXOC4, EXOC6, EXOG, EXOSC10, EXT1, EXT2, EYA3, FABP5, FAF1, FAIM2, FAM120A, FAM120B, FAM135B, FAM149B1, FAM168A, FAM169A, FAM184A, FAM204A, FAM228B, FAM78B, FANCM, FARP1, FASTKD1, FBN1, FBN2, FBXL13, FBXL17, FBXL4, FBXL5, FBXO22, FCHSD2, FDPS, FER, FERRY3, FEZ2, FGD5, FGF12, FGF13, FGF14, FGF9, FGFR2, FHIT, FHL1, FILIP1L, FKTN, FLOT2, FLRT2, FLVCR1, FMNL2, FMR1, FN3K, FNDC3A, FNDC3B, FNIP2, FOCAD, FOXN3, FOXP1, FOXRED1, FRA10AC1, FRAS1, FRMD3, FRMD4A, FRMD4B, FRMD5, FRMPD1, FRRS1L, FRY, FSTL5, FTH1, FTL, FUT9, FXR1, FYRD1, GAB1, GABARAPL1, GABARAPL2, GABRA2, GABRA4, GABRB1, GABRB2, GAD1, GAK, GALNT1, GALNT10, GALNT11, GALNT13, GALNT14, GALNT18, GALNT2, GALNTL6, GAP43, GAPDH, GBE1, GCA, GCC2, GCLM, GDAP1, GDI1, GDI2, GFAP, GFM1, GFOD1, GIT1, GKAP1, GLCCI1, GLMN, GLRA2, GLRA3, GLRX3, GLT1D1, GNAQ, GNB4, GNG2, GNG4, GNL1, GNPAT, GOLGA4, GOLGA8A, GOLGA8B, GOLGB1, GOLIM4, GOLT1B, GOT1, GOT2, GPALPP1, GPATCH2, GPATCH2L, GPATCH8, GPC6, GPCPD1, GPHN, GPLD1, GPM6A, GPR107, GPR137C, GPR88, GPRASP3, GPT2, GRAMD1B, GRB10, GREB1, GREB1L, GREM2, GRIA1, GRIA2, GRIA3, GRID1, GRIK1, GRIK2, GRIK3, GRIK4, GRIN1, GRIN2A, GRIN2B, GRIN3A, GRIP2, GRK5, GRM3, GRM7, GRM8, GSK3B, GSKIP, GSTA4, GSTK1, GTF2H2C, GUCY1A2, GULP1, GUSB, GXYLT1, GYG1, H1-10, H3-3B, HAPLN1, HCFC2, HCN1, HDAC8, HDAC9, HDX, HEATR3, HECA, HECTD2, HECW1, HECW2, HELQ, HERC1, HERC2, HERPUD1, HFM1, HGF, HHIP, HIBADH, HIBCH, HINFP, HINT1, HIP1, HIVEP2, HLTF, HMGB1, HMGCLL1, HMGCR, HMGCS1, HMGN1, HMGN2, HMGN3, HMGXB4, HNRNPDL, HNRNPL, HNRNPLL, HNRNPR, HOMER1, HOOK3, HPCA, HPSE2, HRH2, HS6ST2, HS6ST3, HSD17B12, HSP90AA1, HSP90AB1, HSP90B1, HSPA1B, HSPA5, HSPB1, HSPBAP1, HSPD1, HSPH1, HTR1E, HUNK, HUS1, IARS1, IBTK, ICA1, ICA1L, ICE1, IDI1, IFNGR1, IFNGR2, IFT54, IGF2R, IGFBP5, IGSF21, IL1RAPL1, IL1RAPL2, IL6ST, IL7, IMMT, INF2, INO80D, INPP4A, INPP5F, INTU, INVS, IPMK, IQCJ-SCHIP1, IRAK1BP1, IREB2, ISCA1, ISCU, ITFG1, ITPKB, ITPR2, JAG1, JAK1, JAK2, JAKMIP2, JAZF1, JMJD1C, JPH4, KANSL3, KCNAB1, KCNB1, KCNB2, KCNC2, KCND2, KCNH7, KCNIP4, KCNJ3, KCNJ6, KCNMB4, KCNQ1, KCNS3, KCTD16, KCTD8, KHDC4, KHDRBS2, KHDRBS3, KIAA0319, KIAA0319L, KIAA0586, KIAA0825, KIAA0930, KIAA1217, KIAA1328, KIAA1549L, KIAA1958, KIF21A, KIF26B, KIF2A, KIF9, KIFAP3, KIN, KIT, KLF12, KLF7, KLHL13, KLHL23, KLHL28, KLHL32, KLHL4, KLRD1, KMO, KMT5B, KNDC1, KPNB1, KRIT1, KTN1, L2HGDH, L3MBTL4, LACTB, LANCL2, LARP1B, LARS2, LCOR, LDAH, LDB2, LDHA, LDHB, LDLRAD4, LENG8, LEPR, LGI1, LHFPL5, LHFPL6, LHX6, LIG4, LIMCH1, LIN52, LIN7A, LINGO1, LINGO2, LMBRD1, LMF1, LMO3, LMTK1, LONP2, LONRF1, LPCAT2, LPGAT1, LPIN1, LPP, LRCH1, LRFN2, LRFN5, LRP2BP, LRP4, LRP6, LRP8, LRPPRC, LRRC1, LRRC2, LRRC39, LRRC40, LRRC49, LRRC4C, LRRC7, LRRC9, LRRCC1, LRRTM3, LSAMP, LTBP1, LUZP2, LYPD6, LYPLAL1, LYSMD4, LYST, LZTS3, M6PR, MACO1, MAEA, MAGI1, MAGI2, MAK, MALT1, MAMLD1, MAN1A1, MAN1A2, MAN1C1, MAN2A1, MAOB, MAP1LC3B, MAP3K2, MAP3K20, MAP3K4, MAP3K5, MAP3K7, MAP4, MAPDA, MAPK1, MAPK10, MAPK8, MAPK8IP2, MAPRE2, MARCHF11, MARCHF3, MARCHF4, MARCHF7, MARCKSL1, MARK1, MATCAP1, MAX, MBD5, MBNL2, MBOAT2, MBOAT7, MBTPS1, MCF2L2, MCTP1, MCU, MCUB, MDGA2, MDH1, ME1, ME2, ME3, MECR, MED12L, MED14, MED21, MEGF11, MEST, METAP1D, METTL21A, METTL24, METTL6, MFAP3, MFN1, MGAT4C, MGMT, MGST3, MIA2, MIA3, MIB1, MICU1, MICU2, MICU3, MINDY3, MIPOL1, MKRN3, MLF1, MLH3, MLLT10, MMAA, MMD2, MMP16, MNT, MOB3B, MOBP, MON2, MOSMO, MOV10, MOXD1, MPC1, MPDZ, MPHOSPH6, MPHOSPH8, MPHOSPH9, MPPED1, MRAP2, MRPL18, MRPL57, MRPS16, MRPS25, MSANTD3, MSH2, MSH3, MSMO1, MT-ATP6, MT-ATP8, MT-CO1, MT-CO2, MT-CO3, MT-CYB, MT-ND1, MT-ND2, MT-ND3, MT-ND4, MT-ND4L, MT-ND5, MTCL1, MTCL2, MTDH, MTERF1, MTERF4, MTHFD1L, MTIF3, MTMR1, MTMR4, MTMR8, MTOR, MTR, MTREX, MTUS2, MTX2, MYCBP2, MYO16, MYO3B, MYO5B, MYO9A, MYOM1, MYRFL, MYRIP, MZF1, N4BP1, NAA15, NAA16, NAA35, NAALAD2, NAALADL2, NACA, NAGPA, NALF1, NAP1L1, NAP1L4, NARS1, NAV1, NAV2, NAV3, NBEA, NBPF1, NBPF3, NCAPD3, NCBP3, NCKAP5, NCOA2, NCOA5, NDEL1, NDRG2, NDUFA12, NDUFAF5, NDUFB9, NECAB1, NECTIN3, NEGR1, NEK1, NEK10, NEK11, NEK9, NELFCD, NELL1, NELL2, NETO1, NEXMIF, NF1, NFE2L2, NFIB, NFRKB, NFX1, NHLRC2, NHS, NIN, NINL, NIPBL, NKAIN2, NKAIN3, NKRF, NKTR, NKX2-1, NLGN1, NLGN4X, NLK, NMD3, NME4, NMNAT3, NMRK1, NNMT, NOCT, NOPCHAP1, NOS1, NOS1AP, NOXA1, NPAS3, NPEPPS, NQO2, NRBP2, NRCAM, NRDC, NRG1, NRG2, NRG3, NRSN1, NRXN1, NRXN3, NSD3, NSF, NSMAF, NSMCE2, NSUN3, NTM, NTN1, NTN4, NTRK2, NUDT5, NUP210, NUP54, NUS1, NXPH1, NXPH2, OBSL1, OCA2, ODR4, OGA, OGFOD3, OLA1, OLFM3, OPCML, OPN3, OPRD1, ORC2, ORC3, ORMDL1, OSBPL10, OSBPL3, OSBPL6, OSBPL8, OSGEP, OTOF, OTUD4, OXCT1, OXR1, P4HA3, P4HTM, PAAF1, PACS1, PAK3, PAK5, PAM, PANK3, PAPPA, PAPSS1, PARP1, PARP8, PATJ, PAWR, PAXBP1, PBX1, PCBP2, PCBP3, PCCA, PCDH10, PCDH15, PCDH7, PCDH8, PCDH9, PCED1B, PCGF5, PCLO, PCM1, PCMTD1, PCNX1, PCNX2, PCNX4, PCP4, PCSK2, PDCD6IP, PDCD7, PDE10A, PDE1A, PDE1C, PDE3A, PDE3B, PDE4A, PDE4B, PDE4DIP, PDE5A, PDE7A, PDE7B, PDE8A, PDGFD, PDHA1, PDIA6, PDXDC1, PDXK, PDZD2, PDZD4, PDZD8, PDZRN3, PDZRN4, PEBP1, PEX1, PEX6, PFDN2, PGAM1, PGAP1, PGBD1, PGP, PGRMC1, PHACTR2, PHACTR3, PHC1, PHF1, PHF14, PHIP, PHKB, PHYKPL, PIAS2, PIBF1, PICALM, PID1, PIEZO2, PIGB, PIGK, PIK3C2A, PIK3CA, PILRB, PIP5K1B, PITPNC1, PITRM1, PJA2, PKIA, PKN2, PKP2, PKP4, PLA2R1, PLAGL1, PLCB1, PLCB4, PLCE1, PLCG2, PLCH1, PLCXD3, PLEKHA5, PLEKHM3, PLGLB1, PLPPR1, PLPPR4, PLS1, PLS3, PLXDC2, PLXNA4, PLXNB1, PLXNC1, PMM2, PMS1, PNISR, PNMA2, PNMA3, PNN, PNPLA6, POGZ, POM121, POU6F2, PPARGC1B, PPFIA2, PPFIA3, PPIA, PPIP5K2, PPM1B, PPM1L, PPME1, PPP1R10, PPP1R12B, PPP1R14C, PPP1R16B, PPP1R1C, PPP1R3E, PPP1R9A, PPP2R2B, PPP2R3A, PPP2R3C, PRELID2, PRIMPOL, PRKACB, PRKAG1, PRKAR1A, PRKCA, PRKD1, PRKG1, PRMT2, PRMT9, PRNP, PROS1, PROX1, PRP4K, PRPF40B, PRPF6, PRR16, PRSS12, PSAP, PSMA1, PSMA3, PSMD1, PSME4, PSMF1, PTCD3, PTGES3, PTK2, PTOV1, PTPDC1, PTPN13, PTPN18, PTPN2, PTPN4, PTPRD, PTPRE, PTPRG, PTPRK, PTPRM, PTPRN, PTPRO, PTPRT, PTPRZ1, PUM3, PUS7L, PWWP2A, PXDNL, QRICH2, R3HDM1, RAB11A, RAB18, RAB22A, RAB27A, RAB27B, RAB28, RAB3B, RAB3C, RAB3GAP2, RAB3IP, RAB6A, RABGAP1L, RAF1, RALA, RALGAPA1, RALGAPB, RALGPS2, RALYL, RANBP17, RANGAP1, RAP1GAP, RAP1GAP2, RAP1GDS1, RAPGEF3, RAPGEF4, RARB, RASA2, RASAL2, RASGEF1B, RASGRF2, RBFOX1, RBFOX2, RBKS, RBM25, RBM39, RBM41, RBMS1, RBMS3, RBMX, RCN2, RCOR1, RCOR3, RDX, REDIC1, REL, REPS1, REV3L, RFLNA, RFTN1, RFX3, RFX7, RFX8, RFXAP, RGS11, RGS17, RGS5, RGS6, RHBDD2, RHBDL2, RHEB, RHOBTB3, RHOQ, RHOT2, RIC3, RIC8B, RICTOR, RIMKLB, RIMS1, RIMS2, RIOK3, RIPOR2, RIT2, RMDN2, RMND1, RND3, RNF130, RNF149, RNF150, RNF175, RNF180, RNF19A, RNF220, RNH1, RNMT, RNPC3, ROBO1, ROBO2, RORA, RP9, RPAP2, RPGRIP1L, RPL14, RPL15, RPL19, RPL23A, RPL24, RPL29, RPL30, RPL31, RPL35A, RPL37, RPL41, RPL5, RPL6, RPN1, RPS19, RPS23, RPS24, RPS27A, RPS4X, RPS6KA2, RPS6KA5, RPS6KC1, RPS7, RSPO2, RSRP1, RSU1, RTF1, RTL8C, RTN1, RTN4, RUBCNL, RUNDC3B, RUVBL1, RYR2, SAMD12, SAMD3, SAMD4A, SAMD5, SANBR, SAP30, SARAF, SART3, SASH1, SAT1, SAT2, SBF2, SCAF11, SCAF4, SCAPER, SCFD2, SCG2, SCGB2B2, SCLT1, SCMH1, SCML1, SCN3A, SCN9A, SDF4, SDK1, SEC22A, SEC23IP, SEC24B, SEC24D, SEC31A, SECISBP2, SEL1L, SELENOS, SEMA3A, SEMA5A, SEMA5B, SEMA6A, SEMA6D, SENP5, SENP7, SERF2, SERINC1, SERPINB9, SERPINI1, SESN1, SETBP1, SETD2, SETX, SEZ6L, SFMBT2, SFXN4, SGCD, SGCZ, SGIP1, SGSM1, SH3BGRL, SH3BP5, SH3GLB1, SH3KBP1, SH3YL1, SHC3, SHISA6, SHISA9, SHPRH, SHROOM3, SHTN1, SIAH3, SIK3, SIL1, SIPA1L1, SIPA1L2, SIPA1L3, SLC12A5, SLC12A8, SLC16A10, SLC16A14, SLC16A9, SLC18B1, SLC19A2, SLC1A1, SLC22A15, SLC24A2, SLC24A3, SLC24A4, SLC25A11, SLC25A12, SLC25A36, SLC25A37, SLC25A5, SLC26A3, SLC27A6, SLC2A13, SLC2A6, SLC30A10, SLC30A5, SLC30A9, SLC35D4, SLC35F1, SLC35F3, SLC35F4, SLC36A4, SLC37A1, SLC44A5, SLC4A10, SLC4A3, SLC4A4, SLC4A8, SLC5A4, SLC75A1, SLC7A11, SLC7A8, SLC7A9, SLC8A1, SLC8A3, SLC8B1, SLC9A6, SLC9A9, SLC9D1, SLCO3A1, SLCO5A1, SLIT2, SLITRK4, SMARCA2, SMC6, SMCHD1, SMYD2, SMYD3, SNAP25, SNAP91, SNCA, SNCAIP, SNRNP70, SNTG2, SNU13, SNX13, SNX24, SNX32, SNX7, SON, SORBS1, SORBS2, SOS1, SOX6, SPAG1, SPAG16, SPARCL1, SPART, SPATA6, SPATS2L, SPCS1, SPEF2, SPG11, SPIDR, SPIN1, SPIN3, SPMIP2, SPOCK1, SPOCK3, SPRED2, SQLE, SRD5A3, SRM, SRP14, SRSF11, SRSF4, SRSF5, SRSF7, SS18L1, SST, ST18, ST3GAL5, ST3GAL6, ST6GALNAC5, ST7, ST8SIA1, ST8SIA5, STAC, STAM2, STARD4, STAT4, STAU2, STK3, STK33, STMN2, STMN3, STRADB, STRBP, STRN3, STX3, STXBP1, STXBP5, STXBP5L, STXBP6, SUB1, SUCLA2, SUCO, SULF1, SULT4A1, SUMF1, SUPT3H, SUPT7L, SUSD4, SUSD5, SV2A, SVIL, SWAP70, SYBU, SYCE1, SYCP2L, SYN2, SYNDIG1, SYNPO2, SYNPR, SYT1, SYT14, SYT16, SYTL2, TACR1, TAF1D, TAF2, TANC2, TANK, TAOK3, TARBP1, TATDN3, TBC1D1, TBC1D22A, TBC1D31, TBC1D4, TBCA, TBCD, TBCK, TCAF1, TCAIM, TCEAL2, TCERG1, TCF25, TCF4, TCTN1, TCTN3, TDRP, TEFM, TENM1, TENM2, TENM4, TENT2, TENT5A, TERF1, TERF2IP, TET2, TEX15, TEX264, TFG, TFRC, TGFBR1, TGFBR3, THOC1, THRB, THSD4, THSD7A, TIMM23B, TIMP2, TIMP3, TLE4, TLK1, TLL1, TLL2, TM2D3, TM9SF3, TMCC1, TMCC3, TMCO4, TMEM108, TMEM132B, TMEM132C, TMEM132D, TMEM14A, TMEM150C, TMEM168, TMEM184B, TMEM184C, TMEM232, TMEM260, TMEM38B, TMEM64, TMEM74B, TMOD2, TMSB4X, TMTC2, TMTC3, TNIK, TNRC6A, TNRC6C, TOGARAM1, TOGARAM2, TOM1L1, TOR1AIP2, TOX, TOX2, TOX3, TP53BP1, TPCN2, TPK1, TPM3, TPT1, TPTE2, TRA2B, TRAF5, TRAK2, TRANK1, TRAPPC12, TRAPPC13, TRHDE, TRIM58, TRIM67, TRIM9, TRIO, TRIP11, TRMT11, TRMT9B, TRNT1, TRPC1, TRPC3, TRPC5, TRPC7, TSGA10, TSHZ1, TSPAN3, TSPAN5, TTC1, TTC14, TTC17, TTC3, TTC39B, TTI2, TUBB2A, TUBE1, TUT4, UBAP1, UBE2E2, UBE2H, UBE2QL1, UBE3A, UBE3C, UBN1, UBQLN1, UBXN4, UFL1, UGGT2, UHRF2, ULK3, ULK4, UMAD1, UNC13B, UNC13C, UNC5C, UNC80, UPF3A, UPP2, UQCC2, UQCR10, UQCRC2, UQCRH, USO1, USP15, USP20, USP32, USP40, USP45, USP47, USP53, UTRN, UVRAG, UVSSA, VAT1L, VAV3, VCP, VEZT, VGF, VPS13C, VPS29, VPS41, VPS4B, VPS53, VPS54, VPS8, VSTM2B, VWA8, VWC2, VXN, WASF1, WBP2NL, WDPCP, WDR12, WDR17, WDR19, WDR27, WDR59, WIF1, WIPF3, WLS, WNK2, WRN, WSB1, WWP1, XKR4, XPA, XPC, XPO1, XPO4, XPOT, XRN1, XRRA1, YJU2B, YME1L1, YWHAH, YWHAZ, ZBED8L, ZBTB1, ZBTB11, ZBTB44, ZC3H12C, ZC3H14, ZC3H15, ZC3H8, ZCCHC7, ZDHHC11, ZDHHC11B, ZDHHC14, ZDHHC17, ZDHHC2, ZDHHC21, ZEB2, ZER1, ZFPM2, ZFYVE16, ZFYVE9, ZMAT1, ZMYND11, ZNF133, ZNF146, ZNF155, ZNF195, ZNF197, ZNF224, ZNF248, ZNF251, ZNF273, ZNF345, ZNF385B, ZNF385D, ZNF420, ZNF429, ZNF431, ZNF439, ZNF44, ZNF516, ZNF518A, ZNF528, ZNF529, ZNF540, ZNF569, ZNF573, ZNF577, ZNF638, ZNF654, ZNF658, ZNF667, ZNF678, ZNF704, ZNF708, ZNF714, ZNF737, ZNF780B, ZNF782, ZNF804A, ZNF804B, ZNF81, ZNF827, ZNF883, ZNRF2, ZPBP, ZRANB2, ZRANB3, ZSCAN18, ZXDC, ZZEF1
Column: DataSheet3.XLSX-brain_late_striatal_neuronal_in-genes
Caption: Click here for additional data file

Genes (9): HOMER1, HSPA1B, JUND, SAT1, SLC16A7, SLC2A13, SLC39A10, SPP1, UBC
Column: DataSheet6.XLSX-2-AL117339
Caption: Click here for additional data file

Genes (1152): AAGAB, AAMDC, AASDH, ABCA3, ABCB9, ABCC8, ABCD4, ABHD3, ABI2, ACACA, ACAD9, ACAP3, ACP6, ACTN2, ACTR10, ACVR1, ADAM12, ADAM22, ADAM23, ADCY1, ADGRB1, ADGRB2, ADGRL1, ADGRV1, AEBP1, AGBL4, AGFG2, AGK, AGPAT3, AGTPBP1, AHCYL1, AHCYL2, AHI1, AKAP6, AKT3, ALDH3A2, ALPK1, AMN1, AMZ1, ANAPC1, ANAPC16, ANK2, ANKMY1, ANKRD10, ANKRD16, ANKRD36B, ANKRD36C, ANKRD49, ANO2, ANO6, AOAH, AP1S3, AP2B1, AP3B2, AP3D1, AP4B1, AP4S1, APBA1, APOLD1, APPL2, ARFIP1, ARHGAP10, ARHGAP20, ARHGAP44, ARHGEF11, ARHGEF2, ARHGEF9, ARID2, ARK2C, ARMC2, ARMCX4, ARSB, ARSG, ART3, ASIC2, ASPNAT, ATL1, ATP10D, ATP1A1, ATP1B1, ATP1B3, ATP2A2, ATP2B2, ATP2B3, ATP8A2, ATP9B, ATR, ATRN, ATXN10, AVIL, B2M, B3GAT2, B4GALT5, B9D1, BAZ2B, BBS2, BCCIP, BCL2, BDH1, BEND6, BICC1, BICRAL, BLTP2, BMPER, BMPR1A, BORCS5, BRCC3, BRD7, BRD9, BRINP1, BSG, BSN, BTBD10, BZW2, C2, C2CD2, C6orf141, CACNA1A, CACNA1B, CACNA1D, CACNA1H, CACNA2D2, CACNG2, CADPS, CALCRL, CALD1, CALM1, CALN1, CAMK4, CAMKK2, CAMKMT, CAMSAP1, CAPN7, CAPRIN2, CARS2, CASTOR2, CAT, CATSPER2, CCAR1, CCDC148, CCDC180, CCDC57, CCDC78, CCDC85A, CCND2, CCND3, CCNL1, CCSER2, CD200, CD2AP, CD47, CD58, CD81, CDC16, CDC42BPB, CDH12, CDH20, CDH22, CDH8, CDK11A, CDK14, CDKL2, CDKL5, CDS2, CEMIP2, CEP112, CEP164, CEP350, CEP68, CEP83, CES4A, CFAP221, CFAP46, CFAP61, CFAP74, CFAP96, CFTR, CHD1, CHD8, CHIC2, CHPT1, CHRM1, CHST11, CIAO1, CIRSR, CKMT1B, CLASP2, CLCN3, CLMN, CLTC, CLU, CMSS1, CMTM8, CNIH3, CNOT4, CNTNAP1, CNTNAP5, COG1, COL19A1, COL25A1, COMMD6, CORO2B, CORO6, CPLX2, CRB1, CREBRF, CREM, CRYAB, CRYBG3, CRYL1, CRYM, CSMD2, CTDSPL, CTXN1, CWC22, CWC27, CWF19L2, CX3CL1, CYFIP2, DACH1, DCAF16, DCLK1, DCX, DDHD1, DDHD2, DDX1, DDX42, DDX55, DECR1, DENR, DGKI, DHCR24, DHDDS, DHRS4L2, DHRSX, DHX32, DHX57, DIS3L2, DLG2, DLGAP3, DMXL2, DNAAF9, DNAH1, DNAH2, DNAH9, DNAJC1, DNAJC16, DNAJC18, DNAJC2, DNAJC27, DNAJC3, DNAJC5, DNM1L, DOCK3, DOCK7, DPYSL5, DRC2, DRC4, DYNC1H1, DYNC1I1, DYNLL2, DYNLT1, DZANK1, E2F5, ECE1, ECI2, EEF1A1, EFCAB11, EFCAB6, EFR3B, EGFR, EHMT1, EIF3E, EIF4G3, EIF4H, ELK1, ELOVL6, ELP4, EMCN, EML6, EMSY, ENOSF1, ENTPD3, ENTPD6, EPB41L1, EPC1, EPHA5, ERO1B, ETFDH, ETV1, ETV5, EVL, EXOC6B, EXOC7, EXOG, EXT2, FAIM2, FAM133B, FAM135B, FAM156A, FAM219A, FANCA, FANCC, FARSB, FBXL2, FBXL20, FBXL7, FBXO32, FBXO9, FBXW7, FCHO2, FCHSD2, FER1L5, FGD4, FGF9, FGFR1OP2, FIG4, FIGN, FILIP1, FKTN, FLT4, FOCAD, FOXJ3, FOXRED1, FRAS1, FRMPD1, FRMPD4, FSTL4, FTCDNL1, FTL, FTO, FUS, FYN, FYRD1, GAB1, GABARAPL1, GABRA6, GABRG3, GALNT11, GAP43, GARNL3, GAS7, GDAP2, GFAP, GFPT2, GGT7, GLCE, GLT1D1, GLYR1, GNA12, GNAI3, GNL1, GNPTAB, GOLGA8A, GOLGA8B, GON4L, GOT1, GPBP1L1, GPC1, GPC6, GPCPD1, GPHN, GPLD1, GPR149, GPR158, GPR173, GPRASP1, GRAMD1B, GRAMD1C, GRB14, GRID1, GRIK2, GRIK3, GRIK4, GRIN1, GRIN2A, GRIN2B, GRK3, GRM3, GRM4, GRM5, GSDMB, GSK3B, GSTA4, GTF2E2, GTF2H5, HACE1, HADHB, HDAC8, HECTD4, HECW1, HECW2, HERC1, HERC2, HERC4, HERPUD1, HGSNAT, HIBADH, HIBCH, HIF1A, HIF3A, HIPK4, HIVEP3, HLCS, HMG20A, HMGCR, HMGN3, HNRNPA2B1, HNRNPC, HNRNPD, HP1BP3, HS3ST5, HSD11B2, HSD17B4, HSPA1B, HTR2C, HTR4, HTT, HUNK, ICA1, ICA1L, ICE2, IDE, IFT172, IFT20, IFT27, IFT54, IGF1R, IGSF9B, IKZF2, IL6ST, IMMT, INA, INF2, INPP5D, INPP5F, INTS3, IP6K2, IPO9, IQCK, IQGAP1, IQSEC1, IQSEC2, IRF2BP2, IRS2, ITFG1, ITGAV, JAK2, JAM2, KALRN, KANK1, KAT2B, KCNA2, KCNB1, KCNF1, KCNH1, KCNH4, KCNH7, KCNN3, KDM1B, KDM5A, KIAA0319L, KIAA1958, KIDINS220, KIF1B, KIF21A, KIF3A, KIF3C, KIFAP3, KLF5, KNOP1, KRABD4, KTN1, L1CAM, L2HGDH, LAMA2, LAMB1, LANCL2, LARGE1, LARP4B, LARP7, LAS1L, LCLAT1, LDLRAD4, LEPR, LETMD1, LHFPL2, LHFPL4, LIMK2, LIMS1, LINGO1, LMF1, LMLN, LMTK2, LMTK3, LNP1, LNPK, LONP2, LOXHD1, LOXL2, LPCAT4, LPIN1, LPL, LRMDA, LRRC1, LRRC28, LRRC37B, LRRC49, LRRTM3, LRTM2, LURAP1, MAEA, MAGED1, MAGI1, MAGI3, MALT1, MANBA, MAP1A, MAP1B, MAP2K1, MAP3K1, MAP3K2, MAPK1, MAPK8, MAPK8IP2, MAPK9, MAPKAPK5, MAPRE2, MAPT, MAST3, MAX, MBD2, MBIP, MBNL1, MBTD1, MCRIP2, MDGA2, MDH1, ME3, MECR, MED21, MERTK, METTL14, METTL8, MGAT3, MGRN1, MGST1, MICA, MICAL3, MIER1, MIGA1, MIOS, MLLT3, MMD2, MMP24, MMS22L, MPPED2, MPZL1, MRAS, MRI1, MRPS16, MRPS27, MRPS31, MRPS5, MRPS6, MSH2, MT-ND2, MT-ND3, MT-ND5, MT-ND6, MTCH2, MTCL1, MTIF3, MTMR4, MTMR7, MTOR, MTR, MTX2, MYCBP2, MYH10, MYO18A, MYO19, MYO5A, MYT1L, N4BP2L1, NAA16, NACA, NALCN, NAV3, NBEA, NBPF3, NCK1, NCR3LG1, NDFIP1, NDRG3, NDUFA10, NEFM, NEGR1, NEK10, NELFA, NETO2, NF1, NFATC2, NFATC2IP, NFE2L2, NFIA, NFKBIZ, NGEF, NHLRC2, NIPBL, NKAIN2, NLGN4X, NLN, NMNAT2, NOL10, NOL8, NOPCHAP1, NOS1, NOVA1, NOX5, NOXA1, NPHP4, NPL, NRCAM, NREP, NRG1, NRXN3, NSA2, NSF, NSL1, NTM, NTPCR, NUDT5, NUFIP2, NUMBL, NUP160, NUP210, NUP93, NXN, NYAP2, OBSCN, OCA2, OFD1, OPA1, OPCML, OR3A2, ORC3, OSBP2, OSGEP, OTOF, OTUD3, OTUD4, OXR1, PABPC1, PAK1, PAK2, PAK3, PARD3, PARD3B, PARN, PAWR, PAXBP1, PCCA, PCDH1, PCF11, PCGF5, PCID2, PCLO, PCMTD1, PCNX2, PCP4, PCSK2, PDCD4, PDE2A, PDE4DIP, PDK2, PDLIM5, PDZD7, PELI1, PGP, PHACTR1, PHF21B, PHTF1, PI4KA, PIAS2, PIGZ, PILRB, PJA2, PKM, PKN2, PLAA, PLAGL1, PLCB1, PLCG2, PLCL2, PLEK, PLEKHA7, PLGLB1, PLPP1, PLPPR4, PNISR, PNPT1, POLR1A, POLR3A, POLR3B, PPARGC1B, PPFIA1, PPFIA2, PPFIA4, PPIL6, PPIP5K1, PPM1B, PPM1K, PPM1L, PPME1, PPP1R12B, PPP1R1B, PPP2R2C, PPP3CB, PPP3CC, PPP4R3A, PPP4R3B, PPP6R3, PRAG1, PREPL, PRIM2, PRKCE, PRKCH, PRKN, PRMT8, PRP4K, PRPF38B, PRPF39, PRPF40A, PRPF40B, PRSS23, PSMD1, PSMG2, PSPH, PTCHD4, PTGDR, PTPN12, PTPN13, PTPN2, PTPRN, PTPRN2, PTPRR, PURG, QSER1, QTGAL, R3HDM2, RAB27A, RAB28, RAB3C, RAB6A, RAB9B, RABEP1, RABL2A, RAD54L2, RALGPS1, RAP1A, RAP1B, RAP1GAP, RAP1GDS1, RASD1, RASGRP1, RAVER2, RB1, RBBP7, RBFOX1, RBFOX2, RBM17, RBM39, RBM48, RBMS1, RBMS3, RCAN2, REEP1, REPS1, REPS2, RFC3, RFLNA, RFX4, RGS11, RGS8, RHOBTB2, RHOBTB3, RHOQ, RIC3, RIMS1, RIN2, RIT2, RNF112, RNF114, RNF123, RNF149, RNF187, RNF19A, RNMT, ROCK1, RPGRIP1L, RPL11, RPL14, RPL19, RPL23A, RPL24, RPL30, RPL31, RPL32, RPL34, RPL35A, RPL4, RPL5, RPL6, RPLP1, RPS23, RPS24, RPS25, RPS27A, RPS8, RRAS2, RSAD2, RSPH3, RSRC1, RSRC2, RTF1, RTN1, RTN4, RUFY1, RUFY3, RYK, RYR2, SAFB2, SAMD12, SANBR, SASH1, SAT1, SAT2, SCAMP5, SCFD2, SCG5, SCIN, SCLT1, SCN1B, SCN2A, SCN3B, SCN4B, SCN8A, SCRN3, SDAD1, SDCBP, SDHC, SEC24A, SEC61A2, SEMA3C, SERP1, SESN1, SESN3, SETD3, SEZ6, SFT2D1, SFXN2, SGIP1, SGK1, SGMS1, SGTB, SH3GLB1, SH3PXD2A, SH3RF1, SHISA7, SIK3, SIN3B, SINHCAF, SIRT5, SKIC8, SLC12A5, SLC22A17, SLC23A2, SLC24A2, SLC25A40, SLC26A3, SLC35D4, SLC35F1, SLC38A2, SLC38A6, SLC38A9, SLC39A10, SLC39A11, SLC47A1, SLC4A8, SLC68A1, SLC7A11, SLC7A14, SLC7A8, SLC8A2, SLC8A3, SLC9C2, SLIT3, SMAD2, SMAP1, SMAP2, SMARCA1, SMPD3, SMURF1, SNAP25, SNAP91, SNCA, SNTG2, SNX31, SNX9, SOBP, SOCS6, SOCS7, SORCS2, SORCS3, SORL1, SP3, SPART, SPECC1, SPEF1, SPEG, SPG7, SPHKAP, SPOCK1, SPON2, SPP1, SPTAN1, SPTB, SRGAP1, SRGAP3, SRRM4, SRSF10, SRSF4, SRSF7, SSR1, ST6GAL2, ST7, ST8SIA5, STARD7, STAT3, STAU2, STK38, STK39, STMN2, STMN3, STOX2, STRIP2, STUM, STXBP1, STXBP4, STXBP5L, SUGP2, SUMF2, SUPT20H, SUSD1, SUSD4, SV2B, SV2C, SVOP, SYN3, SYNDIG1, SYNGAP1, SYNGR1, SYNJ1, SYP, SYT1, SYT11, SYT12, SYT2, SYT5, SYT7, TAB2, TANC2, TANK, TARBP1, TASP1, TBC1D30, TBL1X, TCAIM, TCAP, TCF7L1, TCF7L2, TCP11L1, TECPR1, TECTA, TENM1, TESC, TEX15, TEX2, TFCP2, THADA, THOC2, THSD4, THUMPD2, TIMM23B, TIMP3, TLE1, TLL1, TLN2, TM9SF4, TMA7, TMBIM6, TMCO1, TMEM131, TMEM132D, TMEM179, TMEM38A, TMEM44, TMEM47, TMEM59L, TMEM87B, TMOD1, TMOD2, TMOD3, TNPO1, TOB1, TOM1L2, TOMM70, TOP3A, TOP6BL, TP53BP1, TPCN2, TPGS2, TPT1, TRA2A, TRAF5, TRANK1, TRAPPC9, TRIM37, TRIM4, TRIM44, TRIM52, TRIM66, TRIM9, TRMT44, TRMT9B, TRPC1, TRPC4AP, TRPM2, TRPM7, TRPS1, TSC1, TSC2, TSNARE1, TSPOAP1, TTC19, TTC3, TTL, TTLL11, TUBA1A, TUBA1B, TUBB4A, TUBG2, TUT7, TXNDC11, TXNIP, UBAP1, UBASH3B, UBE2D3, UBE2J1, UBE2N, UBE2O, UBE2Z, UBE3C, UBR5, UCK2, UIMC1, ULK2, ULK3, UNC13A, UNC13B, UNC79, UNC80, UPP2, UQCC1, USP32, USP4, USP47, VDAC1, VEZT, VGLL4, VIPR1, VLDLR, VPS26B, VPS39, VPS41, VPS50, VPS53, VPS54, VPS8, VTA1, VWA5B2, VWC2, WAC, WAPL, WDPCP, WDR12, WDR31, WDR33, WDR37, WDR48, WDR7, WDSUB1, WLS, WNK2, WWC2, WWOX, WWP2, XKR4, XPO1, XPO6, XRN1, XRN2, XXYLT1, XYLB, YEATS2, YPEL3, YWHAG, YWHAZ, ZBTB1, ZC3H12C, ZCCHC7, ZCCHC8, ZDHHC2, ZFR, ZFX, ZFYVE27, ZFYVE9, ZHX3, ZNF135, ZNF141, ZNF155, ZNF236, ZNF30, ZNF382, ZNF398, ZNF407, ZNF420, ZNF438, ZNF441, ZNF573, ZNF644, ZNF652, ZNF654, ZNF667, ZNF69, ZNF780B, ZNF782, ZNF821, ZNRF3, ZRANB3, ZZEF1
Column: DataSheet6.XLSX-3-SLC30A9
Caption: Click here for additional data file

Genes (43): BCL2, CACNA1H, CACNG3, CAMK4, CDH22, CRYM, DACH1, DHCR24, DYNC1I1, ELK1, EPHA5, FILIP1, GAP43, GFAP, GRAMD1C, HIF3A, HMGCR, HS3ST4, HTR2C, IDI1, INF2, LONRF3, LPP, NEFM, PAK1, PARD3, PCSK2, PDLIM5, PTCH1, RASGRP1, RHOBTB3, RIMS1, ROCK1, SCN3B, SERPINE2, SGK1, SH3BP5, SLC39A10, SPHKAP, SPON2, TMEM38A, WNT10B, ZCCHC8
Column: DataSheet6.XLSX-4-CAMKK2
Caption: Click here for additional data file

Genes (631): ABCA5, ABCB9, ABI1, ABI2, ABLIM1, ACAP3, ACOT7, ACP6, ACTG1, ADARB2, ADGRB1, ADGRB2, ADGRV1, AFDN, AGAP4, AGAP6, AGAP9, AGK, AKAP1, AKT2, ALCAM, AMY2B, ANAPC16, ANAPC5, ANKDD1A, ANKRD49, ANKS3, ANOS1, AP3D1, APC, APOE, APOLD1, ARGLU1, ARHGAP32, ARHGEF12, ARHGEF3, ARHGEF4, ARID5B, ASPNAT, ASXL1, ATG14, ATL2, ATP1B1, ATP1B3, ATP2C1, ATP8A1, ATXN10, B2M, B9D1, BABAM2, BAIAP2, BAZ2B, BCAP29, BCLAF3, BCR, BDH1, BEX2, BEX3, BEX4, BICD1, BIN1, BIRC6, BMPER, BOD1L1, BOK, BRINP2, BTAF1, C1QTNF4, C5orf24, C9orf72, CACNA1B, CADM1, CALY, CAMK4, CAMKMT, CARMIL1, CAT, CATSPER2, CC2D2A, CCDC191, CCDC7, CCDC78, CCDC88A, CCND3, CCNH, CCNL2, CCSER2, CD47, CDC37, CDHR3, CENATAC, CENPC, CEP162, CEP164, CEP43, CFAP70, CFAP96, CHKA, CHST15, CLK4, CLTC, CLU, CMYA5, CNTNAP3B, CPSF7, CRYAB, CRYM, CSGALNACT2, CSNK1E, CYP4V2, CYTH3, DAAM1, DARS1, DCLK2, DDX17, DDX24, DDX25, DENND4A, DENND6B, DGLUCY, DHX36, DISP3, DLC1, DMPK, DMTF1, DNAAF9, DNAJC10, DNASE1, DNHD1, DNM1L, DPP10, DPP7, DPP8, DPY19L3, DRC11, DST, DYM, DYNC2H1, DYNC2LI1, DYNLL1, ECHDC2, EDIL3, EEF1A1, EEIG1, EFNA5, EFR3B, EIF5, ELL, ELMO2, EMC2, EML4, ENOSF1, EPB41L2, EPHB1, ERI1, ESYT2, ETNK1, ETV5, EWSR1, EXOC1, EXOC2, EXOC7, EYA3, FAM184A, FAM204A, FAT3, FBXL7, FBXO9, FDFT1, FGF12, FLRT2, FNBP4, FNDC3A, FNIP2, FOXG1, FOXP1, FOXRED1, FRMD4A, FRY, FTL, GABRA2, GAK, GALNT11, GARNL3, GFAP, GLI3, GNAO1, GOLGA8A, GOLGA8B, GOT1, GPATCH2, GPC1, GPHN, GPM6A, GRAMD1B, GRAMD1C, GRIA2, GRIK4, GRIN1, GRINA, GRM3, GSTA4, GSTK1, GSTO2, HAGH, HERC2, HERC4, HERPUD1, HES4, HGSNAT, HIVEP3, HMGCR, HMGN1, HNRNPL, HNRNPU, HOOK3, HP1BP3, HSF4, HSP90AA1, HSP90AB1, HSPA1B, HSPH1, HTT, HYDIN, ICA1L, IDH2, IDI1, IFT122, IFT27, IFT88, IGF1R, INPP5D, INTU, INVS, IP6K2, IRS2, ITFG1, JAM2, KANSL3, KAT2B, KIAA0319L, KIDINS220, KIF1A, KIF1B, KIF21A, KMT2A, KMT2E, KNDC1, KNOP1, KREMEN1, KSR2, KTN1, KYAT3, LANCL2, LARP7, LENG8, LGR4, LHPP, LMF1, LMTK1, LRBA, LRMDA, LRP1, LRPAP1, LRRC37A2, LRRC3B, LRRC49, LRRFIP2, LSAMP, LSS, LUC7L3, LYPLAL1, MACF1, MAEA, MAGED1, MAP1B, MAP4, MAP7, MAPK11, MARCHF7, MARK3, MATCAP1, MBNL1, MBNL2, MBP, MCF2L, MCRIP2, MCTS1, MDH1, ME1, ME2, ME3, MED13L, MFSD8, MICA, MIGA1, MKNK1, MLLT3, MMD2, MOB3B, MOBP, MOK, MORN1, MPPED2, MRAS, MRPS25, MRPS6, MTG2, MTMR1, MTUS1, MYEF2, MYO6, MZF1, N4BP2L2, NAA15, NAA35, NASP, NAV1, NAV2, NBPF1, NBPF11, NBPF12, NBPF15, NCAM1, NCAN, NCKAP1, NDRG2, NDUFS4, NEFM, NEGR1, NEK1, NFATC2IP, NFE2L2, NFKBIZ, NIPSNAP2, NKTR, NNAT, NOVA1, NOXA1, NPAS3, NPEPL1, NPIPB5, NR2C1, NRCAM, NREP, NRP1, NSD3, NSF, NT5DC1, NTM, NTPCR, NTRK3, NUP210, NUP214, OAT, OCIAD1, OGT, OPA1, ORC2, OSBPL9, OSGEP, P4HTM, PAAF1, PABPC1, PACS2, PAK1, PARP6, PCMTD1, PCMTD2, PCP4, PCSK1N, PDCD4, PDCD6IP, PDE3B, PDHX, PDLIM5, PDPR, PER3, PHACTR1, PHF21B, PHIP, PHLPP1, PID1, PIGG, PIGZ, PIK3C2A, PLEC, PLEKHA6, PLXNB1, PNN, PNPLA7, PNPT1, POLI, POU2F1, PPFIA1, PPIA, PPIP5K2, PPM1K, PPP1R1B, PPP1R9A, PPP2R5C, PPP4R4, PREPL, PREX2, PRKD1, PRMT9, PRTFDC1, PSMA5, PSME4, PTCH1, PTGES3, PTK2, PTMS, PTPN7, PTPRG, PTPRK, PTPRN2, PWWP2A, RAB10, RAD23B, RAPGEF3, RAPGEF5, RASD1, RB1, RBM19, RBM25, RBMX, REPS1, RGS11, RHBDD2, RHOB, RHOBTB3, RIC3, RIN2, RNF130, RNF19A, RNF212, RNPC3, RPAIN, RPL31, RPL37, RPL6, RPLP1, RSBN1L, RSRP1, RTF1, RTN1, RTN4, RUNDC3A, RYR3, S100PBP, SAT1, SCARB1, SCG3, SCG5, SDCCAG8, SELENOO, SELENOW, SEMA4B, SEMA6D, SENP6, SENP7, SERP1, SERPINE2, SF3B1, SFPQ, SFSWAP, SFXN5, SGIP1, SGK1, SGSM2, SH3RF1, SIPA1L1, SKIC8, SLC25A13, SLC25A26, SLC25A28, SLC25A36, SLC25A37, SLC25A53, SLC38A2, SLC39A10, SLC39A11, SLC44A1, SLC4A4, SLC6A1, SLC7A11, SLCO3A1, SMPD3, SMPD4, SNAP25, SNCA, SNPH, SNRNP200, SNRNP70, SNX9, SON, SORCS2, SORL1, SPAG1, SPON1, SPP1, SPPL2B, SPTAN1, SPTBN1, SRGAP3, SRP14, SRP54, SRRM2, SRSF2, SRSF5, SRSF7, SSR1, ST6GAL2, STARD3, STARD4, STK32C, STMN2, STMN3, STRIP2, STXBP1, SUGP2, SULT1A1, SUMF2, SUN1, SUPT20H, SVOP, SYNE1, SYP, SYT11, SYT12, SYT5, SZT2, TAF1C, TAOK3, TARBP1, TCAP, TCEAL2, TCEAL4, TCF25, TCF7L1, TCF7L2, TDRD3, TDRP, TECPR1, TESPA1, TFB1M, TFCP2, THEM4, THOC1, TIMP3, TMBIM6, TMEM120B, TMEM132B, TMEM168, TMEM175, TMEM59L, TMSB4X, TNIK, TNK2, TNRC6A, TNRC6C, TOB1, TOM1L2, TPCN1, TPI1, TPM3, TPT1, TRAK2, TRIM33, TRIM66, TRIM9, TRPC1, TSC1, TSC2, TSC22D1, TSPAN7, TSPOAP1, TSPYL2, TTC14, TTC21A, TUBA1A, TUBG2, TUBGCP2, TXNDC11, TXNIP, U2SURP, UBA6, UBC, UBR2, UBR5, UCHL1, UGGT2, UPF3A, UQCRH, USP24, USP8, UVSSA, VDAC3, VEZT, VIRMA, VPS13C, VPS53, WBP2NL, WDFY3, WDR11, WDR35, WDR59, WIPF2, WNK2, WSB1, WWC1, YJU2B, YME1L1, YPEL3, YWHAZ, ZC3H6, ZDHHC21, ZEB1, ZFR, ZFX, ZFYVE16, ZHX3, ZKSCAN1, ZMAT1, ZNF133, ZNF280D, ZNF532, ZNRF3, ZRANB2, ZXDC
Column: DataSheet6.XLSX-5-MPP6
Caption: Click here for additional data file

Paper: PMC8554124 (part 17 of 20)
